Source: Rummagene, which extracts columns of genes from supplementary tables. Genes are given as human symbols even where the study used another organism, and not in the table's order.

Genes (5): C2, C3, C4A, C5, C6
Column: fnbeh-12-00313.nxml--Unnamed_2
Caption: superior frontal gyrus, in the right temporal pole, and in the left SMA (Figure **4**)  Conjunction analysis of interaction and main effect of positive auditory during neutral olfactory stimulation (A × O ∩ A+O0)ClusterC1C2C3C4C5C6

Paper: PMC6305346
